Paper: PMC3725583
Source: Rummagene, which extracts columns of genes from supplementary tables. Genes are given as human symbols even where the study used another organism, and not in the table's order.

Column: v1.xml-Table_1-Gene
Genes (23): SST, PDX1, EPCAM, CD44, PAX6, SOX17, MCAM, ACTB, INS, FOXA2, PAX4, GLP1R, GAPDH, GATA4, GCG, THY1, NEUROD1, NT5E, SOX9, ISL1, PCSK2, PPY, NKX2-2
